Paper: PMC6407434
Gene lists read by software from the paper's tables and supplementary files (Rummagene). Names were converted to human gene symbols, whatever the organism studied; row order is not kept.

Column: Table_4.xlsx-FPM_values_smMIP_cell_lines-rownames_orderBenodigdeData1
Caption: all tissue samples are shown in Supplementary Table S3 and for cell lines in **Supplementary Table S4**  Mean FPM values for cell lines E98, SKRC7, and SKRC17  Click here for additional data file
Genes (121): ABAT, ACACA, ACACB, ACLY, ACO2, ACSS2, ACTB, ALDOA, ALK, ARHGAP26, ATG4A, ATP5F1A, ATP5F1C, AXL, BCAT1, BCAT2, CA12, CA9, CBR1, CBS, CHKA, CKB, CPT1A, CS, CYCS, D2HGDH, EGFR, EGLN1, ENO1, EPAS1, ERBB2, ERBB3, ERBB4, FASN, FGFR1, FGFR2, FH, G6PC1, G6PD, GAD1, GAPDH, GCLC, GCLM, GFPT1, GLDC, GLS, GLUD1, GLUD2, GLUL, GOT1, GPI, GPT, GSS, HIF1A, HK1, HK2, HK3, IDH1, IDH2, IDH3A, IDH3B, IDH3G, KIT, L2HGDH, LDHA, LDHB, MAPK8, MDH1, MDH2, MERTK, MET, MST1R, MYC, NAMPT, NAPRT, NOX1, NOX3, NOX4, NQO1, NTRK1, NTRK2, OGDH, PARP1, PC, PDGFRA, PDGFRB, PDHA1, PDK1, PFKFB1, PFKM, PGAM1, PGD, PGK1, PGK2, PKM, PLXND1, PRDX1, PRKAA1, PRKAA2, PTEN, RET, RPIA, SDHA, SDHB, SDHC, SDHD, SLC16A1, SLC16A3, SLC16A7, SLC1A2, SLC25A5, SLC2A1, SLC2A3, SOD1, SOD2, TALDO1, TIGAR, TP53I3, TUBB, TXN, VEGFA

Column: Table_3.xlsx-FPM_values_smMIP-rownames_orderBenodigdeData1
Caption: respectively (Figure 2). Raw data as FPM for all tissue samples are shown in **Supplementary Table S3**  Mean FPM values for clinical tissue samples  Click here for additional data file
Genes (135): ABAT, ACACA, ACACB, ACLY, ACO2, ACSS2, ACTB, ADPGK, ALDOA, ALK, AR, ARHGAP26, ATG4A, ATP5F1A, ATP5F1C, AXL, BCAT1, BCAT2, BRAF, CA12, CA9, CAT, CBR1, CBS, CHKA, CKB, CPT1A, CS, CTLA4, CYCS, D2HGDH, EGFR, EGLN1, ENO1, EPAS1, ERBB2, ERBB3, ERBB4, FASN, FBP1, FGFR1, FGFR2, FH, FOLH1, G6PC1, G6PD, GAD1, GAPDH, GCLC, GCLM, GFPT1, GLDC, GLS, GLUD1, GLUD2, GLUL, GOT1, GPI, GPT, GSS, HIF1A, HK1, HK2, HK3, IDH1, IDH2, IDH3A, IDH3B, IDH3G, IGF1R, KDR, KIT, KLK3, KRAS, L2HGDH, LDHA, LDHB, MAPK8, MDH1, MDH2, MERTK, MET, MST1R, MYC, NAMPT, NAPRT, NOX1, NOX3, NOX4, NQO1, NTRK1, NTRK2, OGDH, PARP1, PC, PDCD1, PDGFRA, PDGFRB, PDHA1, PDK1, PFKFB1, PFKM, PGAM1, PGD, PGK1, PGK2, PKM, PLXND1, PRDX1, PRKAA1, PRKAA2, PTEN, RET, RPIA, SDHA, SDHB, SDHC, SDHD, SLC16A1, SLC16A7, SLC1A2, SLC25A5, SLC5A1, SLC7A1, SLC9A1, SOD1, SOD2, TALDO1, TIGAR, TP53, TP53I3, TUBB, TXN, VEGFA, VHL

Column: fonc-09-00117.nxml--Gene
Caption: cluster a vs. cluster b. Expression of 44 transcripts differed significantly between both clusters (**Table 1**)  Differential gene expression in cluster a vs. cluster bABATATP5A1CAIXERBB4GLDCGSSL2HGDHLDHBMAPK8MDH2NOX4OGDHPDGFRAPDHA1PDK1SLC16A3SLC25A5SLC2A1ACACBACSS2ERBB2FBP1GLSGOT1IDH3ALDHAPFKMRETCAXIICATCSG6PCKITPCNTRK1ATP5C1MST1RNTRK2SLC16A1ALDOAGAPDHGLUD2METVEGF165
Genes (43): ABAT, ACACB, ACSS2, ALDOA, ATP5F1A, ATP5F1C, CA12, CA9, CAT, CS, ERBB2, ERBB4, FBP1, G6PC1, GAPDH, GLDC, GLS, GLUD2, GOT1, GSS, IDH3A, KIT, L2HGDH, LDHA, LDHB, MAPK8, MDH2, MET, MST1R, NOX4, NTRK1, NTRK2, OGDH, PC, PDGFRA, PDHA1, PDK1, PFKM, RET, SLC16A1, SLC16A3, SLC25A5, SLC2A1
